Gene lists read by software from the paper's tables and supplementary files (Rummagene). Names were converted to human gene symbols, whatever the organism studied; row order is not kept.

Genes (40): RAD51B, POLG, KLHL3, ADM5, ARMCX2, C17orf107, KCNA3, MAPK7, ARHGAP42, IL6, TNFAIP6, FOLR1, AP3B2, ACKR1, PLEK, PPP1R3F, LTK, HID1, COX4I2, CXCL2, INTS14, MFN2, ZNF143, PDGFRB, IFITM1, LMO3, CHM, OXSM, SEC61A2, TMEM45A, IL1B, LRP12, SFTPB, CCL4, MAPKAP1, ATRIP, PPP6R1, CCL3L1, R3HCC1L, SBK1
Column: 41392_2023_1511_MOESM2_ESM.xlsx-E6b_Regulatory_unit_top_genes-Unnamed_667
Caption: to various clusters using well-established sets of marker genes (Fig. 3c and Supplementary Data **1**)  Supplementary Data 1

Genes (42): ALDH1A2, CHST11, RGS2, TDRD9, METTL1, GPR183, TWIST1, CYP2D6, SLC19A2, GNL3L, CRISPLD2, PMP22, GNA13, IL4I1, DACT2, COL6A3, CST7, HAVCR2, RGS1, UAP1L1, SLC36A1, ZFY, COX4I2, FGFBP2, PIK3CG, SLC37A2, P2RY11, SDS, NR4A3, LY9, MPP1, PLA2G7, COMP, G0S2, ARL4C, CXCR4, CXCL3, ALKBH4, PITRM1, TGFBI, RAB44, APOD
Column: 41392_2023_1511_MOESM2_ESM.xlsx-E6b_Regulatory_unit_top_genes-Unnamed_668
Caption: to various clusters using well-established sets of marker genes (Fig. 3c and Supplementary Data **1**)  Supplementary Data 1

Genes (44): PRELID2, STARD3NL, ABLIM3, PGM5, SMIM10, CAMKMT, PDE2A, NOL9, GBGT1, SAA2, ATG16L1, BTD, COMMD10, CRIM1, PFN4, GTF2E1, ARL2BP, SLC46A2, SAAL1, TUBE1, KCTD15, ADCY4, SAA1, THAP10, RUSC2, ATAD3A, ANO7, RAB12, RNF216, ROBO1, IL1R2, SAA4, MTMR11, MAN1B1, TIGD7, TBCCD1, SLC25A43, PDK4, ARHGAP42, AGRP, LOXL2, RHOG, PGAM5, FEZ1
Column: 41392_2023_1511_MOESM2_ESM.xlsx-E6b_Regulatory_unit_top_genes-Unnamed_669
Caption: to various clusters using well-established sets of marker genes (Fig. 3c and Supplementary Data **1**)  Supplementary Data 1

Genes (49): JUND, ETF1, ITGB8, TNKS, CYTH1, DDX5, PDCD6IP, UGCG, PSD3, MCL1, RAB11FIP1, TRIP12, CFLAR, PPP1R15B, CMTM6, CAB39, ZNF175, TLE4, PICALM, ZBTB40, STAT6, DDX3X, EIF4G2, TXLNA, CDC50A, NEK7, IQSEC1, CLTC, TRIM25, SOS1, IPO7, IL13RA1, CAPRIN1, UBQLN1, FBXO33, CD46, RBM47, PTGS2, ABHD2, MBD2, RNF19B, GPR153, PTBP3, IARS2, PSME4, MTF1, CMIP, LRRC58, YWHAZ
Column: 41392_2023_1511_MOESM2_ESM.xlsx-E6b_Regulatory_unit_top_genes-Unnamed_670
Caption: to various clusters using well-established sets of marker genes (Fig. 3c and Supplementary Data **1**)  Supplementary Data 1

Genes (50): AP1S2, HSD17B11, ZNF385D, TMEM273, GASK1B, CSF2RB, VIM, MFNG, CLIC2, LRCH1, KCTD12, ANXA2R, SH3BP5, ACVRL1, SOWAHD, CALHM2, LIFR, ICAM2, LRRC8C, ENG, CCDC85B, GIMAP2, EGFL7, MCTP1, VWF, FKBP1A, ZNF155, PRKCH, NRN1, TSPAN7, NRP1, GMFG, GIMAP7, ECSCR, ZFP36L2, GNB4, CD74, TGFBR2, FXYD5, AQP1, ARHGAP31, ABCB1, FLI1, ENTPD1, GIMAP1, CCL14, GIMAP6, GIMAP4, NR5A2, JAM2
Column: 41392_2023_1511_MOESM2_ESM.xlsx-E6b_Regulatory_unit_top_genes-Unnamed_671
Caption: to various clusters using well-established sets of marker genes (Fig. 3c and Supplementary Data **1**)  Supplementary Data 1

Genes (44): S100B, ATP1A2, F13A1, RNF17, CRYAB, EFHD1, CITED1, RASGRP2, CDCP1, ANGEL1, GPX3, PRELP, SNORC, COL9A3, CHCHD6, CSPG4, COL9A2, EHD3, GAPDHS, SOWAHD, PMEL, ACD, SMOC2, MLANA, HAUS4, ALX4, CHRM3, WASHC4, RNF175, RBP4, FGFBP2, TRPM1, ACAN, MFGE8, TRIM63, TLR5, FAM177B, LARGE2, SLC22A2, DCT, RTKN, GLYATL2, P2RX7, SEMA6B
Column: 41392_2023_1511_MOESM2_ESM.xlsx-E6b_Regulatory_unit_top_genes-Unnamed_672
Caption: to various clusters using well-established sets of marker genes (Fig. 3c and Supplementary Data **1**)  Supplementary Data 1

Genes (35): RELL1, GK, VWA8, NPRL2, EVI5L, GPR75-ASB3, TLR3, NICN1, MAST1, ADRB2, LMAN2L, FOXO1, THTPA, B3GNT4, STX5, ZNF419, TUBGCP6, PWP2, CYP46A1, VSIG8, CYP4F11, PPP2R3B, RALGPS1, CNR1, REPS1, FAM221B, NEDD1, URB1, PHKA2, GRM2, DBNDD1, LHX6, TMEM132A, ACSS2, RIF1
Column: 41392_2023_1511_MOESM2_ESM.xlsx-E6b_Regulatory_unit_top_genes-Unnamed_673
Caption: to various clusters using well-established sets of marker genes (Fig. 3c and Supplementary Data **1**)  Supplementary Data 1

Genes (39): TBC1D8B, RGS5, COXFA4L2, ZBTB45, HESX1, ZBTB6, FCER1A, GLTPD2, ARFIP1, CHAF1A, TTC36, BCAS4, NDUFAF5, CDKL3, ARID5A, BIRC7, GRIN1, ARID4A, PXK, MYOC, VDR, POLD1, PTPRE, KLF15, MGAM, SLC12A9, KLHL27, GAGE10, CCDC136, MED27, APBA3, MOGS, PLEKHG7, ANKDD1A, PCIF1, FREM3, ZC2HC1B, FAS, ACSL6
Column: 41392_2023_1511_MOESM2_ESM.xlsx-E6b_Regulatory_unit_top_genes-Unnamed_674
Caption: to various clusters using well-established sets of marker genes (Fig. 3c and Supplementary Data **1**)  Supplementary Data 1

Genes (47): CLSPN, NOTCH1, MCM6, ZNF333, IMPDH2, FBL, PSMC3IP, SLC43A3, MCM5, TCEAL9, ASF1B, NPM1, WDR76, MTHFD1, PCNA, KHK, CDK4, CCNE2, PCLAF, FEN1, MCM2, DUT, CDC6, BEX3, ZNF79, KRT14, NR2C2AP, PHGDH, ACOT4, CDCA7L, PAFAH1B3, HEBP1, FSTL4, TK1, GINS2, EXOSC9, PLP2, MCM3, TCF19, KRT79, NUP85, MCM7, SLBP, MACROH2A2, CHADL, CDCA7, TUBB
Column: 41392_2023_1511_MOESM2_ESM.xlsx-E6b_Regulatory_unit_top_genes-Unnamed_675
Caption: to various clusters using well-established sets of marker genes (Fig. 3c and Supplementary Data **1**)  Supplementary Data 1

Genes (43): AHNAK2, RPS17, GK, CALCOCO2, ALDH3A2, NRDE2, FKBP5, LRP4, TARS3, IGIP, CDH11, ARMCX5, DST, CBLL1, UGT1A6, FLRT3, EGR1, ZNF786, ARL17A, ARHGAP24, ACTA1, FIZ1, TMLHE, PIK3R1, CCND2, ANKRD34A, SMC2, DDX39B, SPRY1, SRBD1, NHS, TNFRSF10A, METAP1D, CDH13, TIMM44, LRRC57, NLGN4Y, B3GNT8, ADGRF5, ZNF527, C18orf32, SULT1E1, PTGIR
Column: 41392_2023_1511_MOESM2_ESM.xlsx-E6b_Regulatory_unit_top_genes-Unnamed_676
Caption: to various clusters using well-established sets of marker genes (Fig. 3c and Supplementary Data **1**)  Supplementary Data 1

Genes (41): CCK, CCND2, NRIP1, ZNF710, ZNF618, YJU2B, S100B, CCDC122, COL28A1, RRP9, ROCK2, SLC17A5, ISG15, ZNF793, ZBTB26, RASEF, ZNF197, HMGXB3, PEG10, RFESD, IKZF4, PIEZO2, ICOS, SLC1A3, TRMT1, SLC26A4, TAS2R46, DGKZ, CTU1, RNF103, CPEB1, ATXN7L3B, IYD, TNFRSF12A, MED6, KIAA0825, LEFTY1, RETN, MANEA, SLC25A36, PPP1R16B
Column: 41392_2023_1511_MOESM2_ESM.xlsx-E6b_Regulatory_unit_top_genes-Unnamed_677
Caption: to various clusters using well-established sets of marker genes (Fig. 3c and Supplementary Data **1**)  Supplementary Data 1

Genes (41): TNFRSF25, CST7, GADD45B, IL2RG, CD3D, ID2, SAMSN1, STK4, TNFAIP8, TLR10, PRDM1, C1orf56, PTPN7, CLEC2D, RNF2, MFSD12, TNFSF13B, LYSMD2, ZNF430, IRF4, CCL22, TRAF1, SUMO4, STK17B, RAMP1, TMEM156, PMAIP1, KLRB1, CD69, FRAT1, CD83, TTYH3, NIPSNAP3B, HERPUD2, POGLUT1, UBASH3A, ALG2, TNFRSF4, SDC2, ANKRD44, ARPC4
Column: 41392_2023_1511_MOESM2_ESM.xlsx-E6b_Regulatory_unit_top_genes-Unnamed_678
Caption: to various clusters using well-established sets of marker genes (Fig. 3c and Supplementary Data **1**)  Supplementary Data 1

Genes (51): ITGA8, ALKAL1, NEGR1, DCN, PI16, LMO3, PRDM6, PRELP, FBLN2, COL6A1, MOXD1, DKK3, CNN1, VSTM4, CXCL14, NEXN, TCF21, SRPX, COL8A1, COL13A1, IGFBP6, NR2F1, GREM2, TAGLN, DPT, COL6A2, LTBP1, AEBP1, SCN7A, MGP, MXRA8, C1R, OSR2, CALD1, PCOLCE, A2M, PLPP3, FGF7, HTRA3, ISM1, NBL1, MMP2, C1QTNF7, CCN2, MFAP4, F13A1, RSPO1, PODN, FBLN1, MYH10, SOSTDC1
Column: 41392_2023_1511_MOESM2_ESM.xlsx-E6b_Regulatory_unit_top_genes-Unnamed_679
Caption: to various clusters using well-established sets of marker genes (Fig. 3c and Supplementary Data **1**)  Supplementary Data 1

Genes (44): LDLRAP1, RIC3, SORL1, TRMT6, SIX2, CIB2, FAM107A, NFIA, CRTC1, TSEN54, ZNF347, CA12, USP36, ZNF703, RORB, PRICKLE3, LRFN3, NFIX, CYFIP2, KHDC1, CCDC142, DHX35, CPT1C, TMEM129, TFCP2L1, LMF2, GID4, FGFBP3, GALNT13, VPS52, ORC5, EPAS1, DBP, HPDL, FAN1, RERG, ZNF621, PPP1R3E, ZNF362, SDHAF1, LCN15, FRS2, TMPRSS5, OSBPL1A
Column: 41392_2023_1511_MOESM2_ESM.xlsx-E6b_Regulatory_unit_top_genes-Unnamed_680
Caption: to various clusters using well-established sets of marker genes (Fig. 3c and Supplementary Data **1**)  Supplementary Data 1

Genes (48): ZNF354B, CPVL, FGFBP2, ARID5A, FCER1A, NRARP, NRBF2, ZUP1, SERTAD1, RGS2, TMLHE, PLBD2, UBLCP1, CEACAM4, IL2RB, SNAI1, NFKBIE, HBEGF, RAB5A, SIRT1, KLF10, ATF3, CYSLTR1, KLF4, CYP2A6, RELT, NR4A3, TRAF3IP3, CCRL2, G0S2, SESN2, H2BC21, CYTL1, INSIG1, PPIF, GZMA, PLAUR, CREM, CLEC10A, JUN, SPOUT1, NPL, SLC3A2, CD7, PAPOLG, THBS2, RGS1, DDIT3
Column: 41392_2023_1511_MOESM2_ESM.xlsx-E6b_Regulatory_unit_top_genes-Unnamed_681
Caption: to various clusters using well-established sets of marker genes (Fig. 3c and Supplementary Data **1**)  Supplementary Data 1

Genes (35): MTTP, ATL1, ZNF266, CYP3A43, MB, C5orf63, CA5B, PIEZO2, BRD3OS, AGTPBP1, AMT, COX19, ABCC5, KLHL28, PLEKHA8, PECR, ZNF814, ABI2, SMOC1, ZNF527, BCLAF3, SMN2, VAV2, SEC31B, RSPO1, RASGRF2, TMEM187, RELL2, ZFR2, HNRNPA1L2, CHI3L2, KLC1, TCEAL5, ZMYND8, COL28A1
Column: 41392_2023_1511_MOESM2_ESM.xlsx-E6b_Regulatory_unit_top_genes-Unnamed_682
Caption: to various clusters using well-established sets of marker genes (Fig. 3c and Supplementary Data **1**)  Supplementary Data 1

Genes (32): TRAM2, ALDH18A1, ACTR5, PALB2, LRP4, ETNK2, USP7, ABRAXAS2, P2RY11, SIMC1, TMPRSS5, RTL8B, HTR1F, KLHL17, MED9, C17orf100, NXF1, TMCC2, ZDHHC15, SHC2, TNFRSF10A, LZTR1, PLCG1, TARS3, ZNF814, SLC24A1, CYB561D2, ENTPD3, OTUD3, C2orf72, TMEM214, TAC3
Column: 41392_2023_1511_MOESM2_ESM.xlsx-E6b_Regulatory_unit_top_genes-Unnamed_683
Caption: to various clusters using well-established sets of marker genes (Fig. 3c and Supplementary Data **1**)  Supplementary Data 1

Genes (40): MAP3K13, FOXP1, PLEKHF2, CDC26, DUSP28, ATP6V1G1, TUSC2, UEVLD, RALGAPA2, MSI2, PRELID3B, SLC30A9, ZNF320, SMDT1, SP3, ARLN, THSD7A, USP39, CAMTA1, ETAA1, SEC14L1, BIRC2, NEDD4L, TMC5, SIVA1, ZCCHC10, SNRNP25, ALKBH5, WWC1, RNF11, PAPOLA, TTC3, SUCO, ERLEC1, CPSF7, SORBS2, MPC2, MBNL2, FAM193B, TIMM10B
Column: 41392_2023_1511_MOESM2_ESM.xlsx-E6b_Regulatory_unit_top_genes-Unnamed_684
Caption: to various clusters using well-established sets of marker genes (Fig. 3c and Supplementary Data **1**)  Supplementary Data 1

Genes (46): PLB1, TMIGD2, GNG2, HIC1, EIF5AL1, TLR10, PLD4, CD1D, CLEC10A, PIK3CD, KLHL5, CD207, LUM, TIMP3, JUNB, GAPT, CDH17, MAN2B1, A1BG, GPAM, RUNX3, SPNS3, POU2F2, MMP3, CACNA2D3, CHN1, FGL2, GLIPR1, INSIG1, PSTPIP1, CD83, MRC2, PALD1, CD1E, COL1A1, FMNL1, LILRA2, ALDOC, MS4A6A, HTRA3, PLXNC1, PPIF, CD300A, CALHM6, SERPINH1, SDS
Column: 41392_2023_1511_MOESM2_ESM.xlsx-E6b_Regulatory_unit_top_genes-Unnamed_685
Caption: to various clusters using well-established sets of marker genes (Fig. 3c and Supplementary Data **1**)  Supplementary Data 1

Genes (35): TMEM177, ENTR1, ZNF799, EFNA1, DOT1L, ZNF707, BCL11B, HPS6, ANKAR, SVOPL, TMEM175, PRPF6, RAD51B, ACCS, CTPS1, TPR, CDK11A, PRPF8, OCRL, ZNF773, SON, MGRN1, PRDM10, LRRC17, ZNF571, B4GALT6, COL17A1, SERAC1, SLCO3A1, GPHN, XPC, TRIP4, PIK3R4, PARS2, GPR155
Column: 41392_2023_1511_MOESM2_ESM.xlsx-E6b_Regulatory_unit_top_genes-Unnamed_686
Caption: to various clusters using well-established sets of marker genes (Fig. 3c and Supplementary Data **1**)  Supplementary Data 1

Genes (42): SLC43A3, PLEKHN1, CSTB, GPR85, FTH1, TLR1, ABCA1, CLEC12B, APOC1, GPCPD1, ZDHHC19, HIVEP1, GPX3, NR1H3, FTL, KLF10, TEX2, LYL1, CCL18, CABLES1, NEK2, SCD, KBTBD8, TFRC, ACOT7, PAQR5, PPCDC, TIPARP, MDP1, ZNF804A, NUPR1, TDP2, HES2, ZDHHC2, KLHDC8B, DDAH2, FDX1, ARX, BLOC1S2, PNPLA1, GCHFR, DENND4C
Column: 41392_2023_1511_MOESM2_ESM.xlsx-E6b_Regulatory_unit_top_genes-Unnamed_687
Caption: to various clusters using well-established sets of marker genes (Fig. 3c and Supplementary Data **1**)  Supplementary Data 1

Genes (34): QTGAL, NCKIPSD, USP54, SRCIN1, SEC16B, SKA3, FASLG, GTF2H3, NEGR1, SLC41A1, USP42, KBTBD4, LRRC18, DPP9, CNNM1, KLRC2, NPIPB6, FAM86B1, CSPG4, SRARP, ZNF724, KIAA0040, KCNJ1, DOCK1, SPACDR, SOX6, TMCO5A, USB1, RSAD2, TMEM200B, WDR27, SCAMP1, PSMC3IP, PNRC2
Column: 41392_2023_1511_MOESM2_ESM.xlsx-E6b_Regulatory_unit_top_genes-Unnamed_688
Caption: to various clusters using well-established sets of marker genes (Fig. 3c and Supplementary Data **1**)  Supplementary Data 1

Genes (41): MYC, DDB2, ARAP3, WDR76, IL11RA, ZNF107, ORC1, MLH3, NUDT10, OMA1, CDH7, RMI2, CDK9, EPM2A, ARK2C, MZB1, ELFN1, PDE7A, NOS3, IL2RG, TUBA4A, MUC7, ST8SIA1, EVPLL, MXD3, FAT2, SLC16A12, HERC5, DPP3, CKMT1A, PCNA, EGR1, OSR1, MTCL1, CCDC144A, POLR1E, C19orf12, OR8G5, LEF1, CCDC51, GPR143
Column: 41392_2023_1511_MOESM2_ESM.xlsx-E6b_Regulatory_unit_top_genes-Unnamed_689
Caption: to various clusters using well-established sets of marker genes (Fig. 3c and Supplementary Data **1**)  Supplementary Data 1

Genes (48): FAHD1, KHK, TCF19, RIN1, MCM10, ARHGEF39, POLE, AUNIP, P2RY11, UNG, MBD2, POP1, RPUSD4, CENPL, MAP3K3, CENPU, CCNF, ADHFE1, TMEM129, CNTNAP3B, NCAM1, DHFR, MDP1, NADK2, FIGNL1, MTHFD1, MCM2, KEL, MYO19, CDCA5, MRE11, PIMREG, NDC1, NUP210, CLMB, HELLS, CCNE2, PYGO1, CCL3, SPNS3, E2F2, FANCA, E2F8, HES4, L2HGDH, TP53, ZSCAN32, USP14
Column: 41392_2023_1511_MOESM2_ESM.xlsx-E6b_Regulatory_unit_top_genes-Unnamed_690
Caption: to various clusters using well-established sets of marker genes (Fig. 3c and Supplementary Data **1**)  Supplementary Data 1

Genes (31): SAA1, ZNF404, ZNF497, THBS2, TRIM55, FAM227B, ADAMTS14, SYNE3, COL24A1, FAM181A, C6, CNGA4, PAQR7, DTX3, ITGA1, SAA4, SLC9A5, EGFL6, CAPRIN2, KCNN3, MROH9, MS4A10, MIER2, CPO, DRD1, ATG9B, SAMD1, ZNF653, MVB12B, ZER1, PROS1
Column: 41392_2023_1511_MOESM2_ESM.xlsx-E6b_Regulatory_unit_top_genes-Unnamed_691
Caption: to various clusters using well-established sets of marker genes (Fig. 3c and Supplementary Data **1**)  Supplementary Data 1

Genes (34): ERCC6, ANKRD34A, NPIPB15, FITM2, ZNF211, CD1C, LAX1, EFR3B, TRIM17, IL26, CX3CR1, GNB1L, MMP10, TRPM6, EIF3C, PPP1R1A, WDR53, ZNG1F, RAD18, PRRG1, ANGPT2, TRIM55, SEMA3E, FAM241A, PREX2, UGGT2, DNM2, TPRG1, ZNF689, ERMAP, SLC22A23, GLTPD2, LAMB3, PEX5L
Column: 41392_2023_1511_MOESM2_ESM.xlsx-E6b_Regulatory_unit_top_genes-Unnamed_692
Caption: to various clusters using well-established sets of marker genes (Fig. 3c and Supplementary Data **1**)  Supplementary Data 1

Genes (37): FAM216A, ZNF287, TMSB15B, TYW2, PRKD1, AZU1, MUC12, NUDT10, ZNF623, ARHGAP33, IQSEC3, TSACC, REEP2, EXOSC10, CNIH2, ZC2HC1B, CEP128, TMEM31, KRT81, ZDHHC1, TMEM191C, ABLIM2, ZNF607, CA11, DLX4, KIF14, LDHC, CCDC171, FBXO43, SLC25A4, CKAP2L, ACTMAP, ZNF627, CEP95, EEPD1, DNM3, GMCL1
Column: 41392_2023_1511_MOESM2_ESM.xlsx-E6b_Regulatory_unit_top_genes-Unnamed_693
Caption: to various clusters using well-established sets of marker genes (Fig. 3c and Supplementary Data **1**)  Supplementary Data 1

Genes (35): PRAG1, FAM153A, CUTC, ZNF623, NEURL1, PRKX, DCSTAMP, TMEM171, ADCY5, ASTE1, CYP3A7, SLC9A2, P3H2, KCNAB1, ANK2, ACVR1C, KRT78, DNMBP, USP45, KCNH2, SLC6A7, RASD1, PNPO, POLR1B, TMEM25, ITK, SCNN1B, SRF, CLCNKB, NOVA1, SRARP, BSND, CYP3A4, ZNF75A, POC5
Column: 41392_2023_1511_MOESM2_ESM.xlsx-E6b_Regulatory_unit_top_genes-Unnamed_694
Caption: to various clusters using well-established sets of marker genes (Fig. 3c and Supplementary Data **1**)  Supplementary Data 1

Genes (39): NLRP2, CEBPA, BMPR1B, CA8, GMNC, CYSLTR1, OIP5, DIRAS2, LDLRAD2, SLC43A1, MSMO1, DUSP19, CNTN3, CAPN9, SUPT16H, ZNF721, CDH2, KANSL1L, RAET1E, PLA2G2A, OXNAD1, MTERF3, ARHGEF6, MSX1, HMG20A, ZNF552, DTWD2, CLCA2, WDR44, CTNNA3, LILRB3, FBXO16, SETD2, CCDC121, PAQR3, TLR4, NCMAP, NT5E, TMEM86A
Column: 41392_2023_1511_MOESM2_ESM.xlsx-E6b_Regulatory_unit_top_genes-Unnamed_695
Caption: to various clusters using well-established sets of marker genes (Fig. 3c and Supplementary Data **1**)  Supplementary Data 1

Genes (43): PINK1, FER, DEPTOR, GID4, SLC41A1, RNF217, AMIGO1, ZUP1, MAP2K6, TSHZ3, XRCC2, CDK2AP1, MICU3, TGFB3, ZNF860, ZSCAN12, ZNF566, ZBTB37, CENPS-CORT, TMEM100, CCN2, JAKMIP2, MTNAP1, EPB42, SKIDA1, ATAT1, ANKRD27, TLCD2, IYD, TMTC2, POFUT1, FER1L6, BORCS6, CCDC102A, ALKAL1, NKIRAS1, LPIN3, CBX8, TIMM22, ZNF444, CPSF7, GABRB3, PLEKHG1
Column: 41392_2023_1511_MOESM2_ESM.xlsx-E6b_Regulatory_unit_top_genes-Unnamed_696
Caption: to various clusters using well-established sets of marker genes (Fig. 3c and Supplementary Data **1**)  Supplementary Data 1

Genes (48): ZC3HAV1, ZNFX1, MYSM1, VPS33B, PARP9, OAS2, BCO1, SAMD9L, GOLGA3, GART, STAT2, CDR2, WARS1, BTN3A2, GBP1, EPSTI1, XAF1, UBE2L6, TGM2, APOL3, TXNDC11, DDX60, STAT1, PIP5K1C, TNPO1, TRIM69, DOHH, XPO4, TAP1, RASA1, ACTR2, ADAR, FLT3LG, NLRC5, DTX3L, GSTO1, C6orf62, AMFR, HIPK2, ATL3, TRIM21, MMGT1, IFI44L, PARP14, GBP4, APOL6, IRF1, SH3BP4
Column: 41392_2023_1511_MOESM2_ESM.xlsx-E6b_Regulatory_unit_top_genes-Unnamed_697
Caption: to various clusters using well-established sets of marker genes (Fig. 3c and Supplementary Data **1**)  Supplementary Data 1

Genes (41): CIAO2A, RELB, CEMP1, DRD1, IL37, DUS4L, CDH23, PFKFB4, ZNF586, RTL8C, PRH2, KLF1, NLRP12, GPR82, EDC3, BRAP, CSF2RB, CD247, SKAP1, NPPC, FSTL5, MAN2B1, CEP192, SHISAL2A, SPOCD1, FPR2, HOXB2, CR1, ACVRL1, BOC, LOXL3, PGM5, MANEA, CD8B, CD6, ADAMTS15, TNNI1, VSIG8, HTRA4, MCEE, HSPBAP1
Column: 41392_2023_1511_MOESM2_ESM.xlsx-E6b_Regulatory_unit_top_genes-Unnamed_698
Caption: to various clusters using well-established sets of marker genes (Fig. 3c and Supplementary Data **1**)  Supplementary Data 1

Genes (38): CRIM1, HGF, PXYLP1, EOMES, PDCL, TNFRSF18, ENTPD1, CX3CR1, ALAS1, TMEM255A, DISC1, GAL3ST4, XKR3, TSHR, CD84, TRIM35, SBK1, LIPT1, RBMS2, RNF2, TMEM255B, FEN1, LMO3, IGF1, MZB1, ID2, FASLG, AKAP12, PDIK1L, GALM, CEBPA, ZNF804A, SFMBT2, TLR10, RBL1, SIGLEC12, SLC35D4, IGLL1
Column: 41392_2023_1511_MOESM2_ESM.xlsx-E6b_Regulatory_unit_top_genes-Unnamed_699
Caption: to various clusters using well-established sets of marker genes (Fig. 3c and Supplementary Data **1**)  Supplementary Data 1

Genes (36): ACD, POGLUT1, KMT2C, RELT, ZNF544, NAIF1, CIT, MSX1, C2orf42, RAB24, IBA57, PPEF1, CHST4, CHAF1B, NPIPB15, PLCL2, PGAM5, NSUN4, MAP2K5, CCN2, RDH11, FAXC, ZBTB11, CHIC2, PDE4D, MCOLN3, POLG, NAALADL2, VHL, DMTF1, RLIM, GNS, PLEKHG3, UPK2, ICOSLG, ELAPOR2
Column: 41392_2023_1511_MOESM2_ESM.xlsx-E6b_Regulatory_unit_top_genes-Unnamed_700
Caption: to various clusters using well-established sets of marker genes (Fig. 3c and Supplementary Data **1**)  Supplementary Data 1

Genes (50): SBNO1, POGLUT3, PCM1, LRR1, EEPD1, PSIP1, MAZ, CCDC18, PSMC3, LIG1, AIFM2, PPM1G, CENPU, E2F7, SSRP1, WDR5, HYLS1, NOP56, PKNOX1, THOP1, HACD3, EMC9, ARL9, CEP43, CCDC14, PNPT1, CDC20, TM7SF3, STIL, PNMA1, TUBG1, LDHC, ACADVL, CCT2, AP2B1, BTG3, THOC7, COCH, USP13, CEP78, CEP295, ANLN, RNASEH2A, CCNO, CDC20B, NUP85, PASK, BRI3BP, ISYNA1, MBOAT7
Column: 41392_2023_1511_MOESM2_ESM.xlsx-E6b_Regulatory_unit_top_genes-Unnamed_701
Caption: to various clusters using well-established sets of marker genes (Fig. 3c and Supplementary Data **1**)  Supplementary Data 1

Genes (46): NFIB, FOXP1, MYCT1, NKX3-1, PLA2G2A, MTIF3, FAM76A, GMFB, NEURL1B, WDR43, MARCKS, RAD51D, TMEM100, LYRM7, PTPRB, OXSM, BLOC1S6, GATA6, TOMM7, BRD1, COL17A1, CNTLN, CLDN11, CCDC142, AMOT, SCNN1B, CPA3, MAP4K2, MIX23, ATP5ME, DNM1, RFESD, NEDD9, DNAJC10, KLF12, NAAA, ZNF462, LIMCH1, CALCRL, ADGRF5, ZNF81, MUC5B, TCF24, SUPT20H, TIMM9, KIAA1549
Column: 41392_2023_1511_MOESM2_ESM.xlsx-E6b_Regulatory_unit_top_genes-Unnamed_702
Caption: to various clusters using well-established sets of marker genes (Fig. 3c and Supplementary Data **1**)  Supplementary Data 1

Genes (38): ANXA1, TPO, SLC60A2, CLDN10, VEGFC, IKZF3, PPM1N, ATP10A, SHLD1, CYP4X1, COL24A1, DSCC1, FAM124A, NAF1, TTC36, MFSD11, KRT6B, ZFP64, ZNF16, TESK2, ZDHHC8, SCG2, KCNJ1, SRPX2, BLTP3B, NSMCE4A, CHKB, HID1, ZCWPW2, STT3A, DOK1, DYRK4, ZFP69B, PLCB1, PPP1R18, KNTC1, CCDC163, GGACT
Column: 41392_2023_1511_MOESM2_ESM.xlsx-E6b_Regulatory_unit_top_genes-Unnamed_703
Caption: to various clusters using well-established sets of marker genes (Fig. 3c and Supplementary Data **1**)  Supplementary Data 1

Genes (35): SLC29A1, ZNF384, B3GNT9, MBTD1, CHST1, DET1, GRHL2, TSPYL1, PPP2R5C, ZNF772, RNF152, ZNF230, ZFP62, ARMCX2, LDHD, ZNF165, APOL2, ZBTB25, B4GALT1, ZNF174, PTCD1, TECPR1, ZNF652, LFNG, LPAR2, KDM2A, PDK1, PPP3CA, MORC2, LIF, MDM4, RUFY4, CARMIL1, ANO9, FAM177B
Column: 41392_2023_1511_MOESM2_ESM.xlsx-E6b_Regulatory_unit_top_genes-Unnamed_704
Caption: to various clusters using well-established sets of marker genes (Fig. 3c and Supplementary Data **1**)  Supplementary Data 1

Genes (47): APOBEC3F, ZNF808, RECQL4, SMG7, CMYA5, ZNF324, POLE2, RGS7BP, FMO5, NT5E, CHAF1A, COL3A1, ATP2C2, NLRP2, MYO1B, FERRY3, ZNF594, FADS2, WDR70, PEBP4, KLHL9, ZNF552, FFAR4, GMNN, SLC34A2, PARD3B, BMPR1B, ABCA13, MARCKS, BRCA2, KLHDC7B, BCL2L14, ECT2, KIF18A, PLAC9, CAMK2N1, NCMAP, MSX1, SENP1, GALNT7, VPS13C, XRCC4, CLCA2, ARHGEF38, SLCO4A1, CYB5A, DNAJC10
Column: 41392_2023_1511_MOESM2_ESM.xlsx-E6b_Regulatory_unit_top_genes-Unnamed_705
Caption: to various clusters using well-established sets of marker genes (Fig. 3c and Supplementary Data **1**)  Supplementary Data 1

Genes (51): FHOD3, PSMA7, FST, ODC1, OGFOD3, ATP6V0B, S100A10, LRRFIP2, POMP, GPAT2, NTMT1, SFN, CD58, DRAP1, AP2M1, LURAP1, BRMS1, NDUFS7, TMEM126B, BCAP31, PFN1, MT2A, LAMC2, BSG, CCDC124, ARPC2, ETFA, NDUFS5, MAD2L2, TMEM147, RBM8A, FAM50A, S100A2, COMMD4, ENPP2, SNF8, CSNK2B, SNRPB, RAC1, ALDOA, TINAGL1, CFL1, OCIAD2, ACTB, BCKDK, TRAPPC1, PRELID1, ETFB, NHP2, CDK5, NOL12
Column: 41392_2023_1511_MOESM2_ESM.xlsx-E6b_Regulatory_unit_top_genes-Unnamed_706
Caption: to various clusters using well-established sets of marker genes (Fig. 3c and Supplementary Data **1**)  Supplementary Data 1

Genes (42): ZNF317, PBX3, MILR1, ZNF823, BYSL, ZSCAN21, PRAM1, PLD3, TEX29, CCDC126, ATM, ARID3B, ACBD4, INPPL1, INPP5E, FJX1, TLR2, ENPP3, JCHAIN, LIG4, SULT1A1, PLBD1, GLIPR1, POSTN, NTAQ1, KLHDC4, CES1, UTP18, PARG, BORCS6, HSD17B13, COL1A2, DTWD2, FUCA1, CHRM3, TTC38, FAM20C, PHETA2, SLC35D1, MAPK8, IFFO1, SLC26A7
Column: 41392_2023_1511_MOESM2_ESM.xlsx-E6b_Regulatory_unit_top_genes-Unnamed_707
Caption: to various clusters using well-established sets of marker genes (Fig. 3c and Supplementary Data **1**)  Supplementary Data 1

Genes (51): HNRNPH1, H1-4, KIF15, CDC25B, KIF11, H3C7, CDCA3, FOXM1, USP28, CEP55, CENPW, BIRC5, NUCKS1, POLR2D, CENPF, TYRO3, RHNO1, DLGAP5, XRCC3, FANCD2, ZWINT, PRRG3, CDKN3, POLQ, GTSE1, ASPM, H2AX, SRGAP2, ERCC8, BUB1, TCF19, MXD3, RRM2, KIF20B, IQGAP3, TOP2A, HMGB2, TYMS, ARHGAP11A, MYBL2, FANCI, MKI67, H4C3, CENPN, SAPCD2, TPX2, PTTG1, ARHGAP19, DEPDC1B, GLI3, SPC24
Column: 41392_2023_1511_MOESM2_ESM.xlsx-E6b_Regulatory_unit_top_genes-Unnamed_708
Caption: to various clusters using well-established sets of marker genes (Fig. 3c and Supplementary Data **1**)  Supplementary Data 1

Genes (47): CENPC, PUSL1, PRKDC, MEGF6, RPUSD4, PHF3, TUT4, PARP1, RUMY4, SMC3, LARS1, SMARCA5, S100B, SLC6A15, NUCLEOLIN, CRELD2, KNL1, XRCC4, H1-4, PRP4K, SPEN, POP1, KIF14, DLGAP5, BORA, DDX39B, AHNAK2, UTRN, SUPT16H, BAZ1B, TRIP11, PIMREG, SETD2, ASPM, FANCA, GATA6, CENPE, ZNF568, BUB1, SYNE2, TOP6BL, SMC5, STMN3, CCBE1, ANXA4, FCGR2B, CCDC150
Column: 41392_2023_1511_MOESM2_ESM.xlsx-E6b_Regulatory_unit_top_genes-Unnamed_709
Caption: to various clusters using well-established sets of marker genes (Fig. 3c and Supplementary Data **1**)  Supplementary Data 1

Genes (42): AGPAT3, C6orf136, CYP2S1, TRMT9B, ZNF396, DLG2, WDR55, SLC7A2, SERPINI2, EPM2A, GPM6A, NQO1, RSPH3, RNFT2, CDC14A, ENPP4, TMEM231, ZNF853, LAMA2, SULT1A1, AKR1C3, DRC1, ZNF704, PAGE5, KLHL15, ADH7, NAT14, CBR1, INHBB, SWT1, MCF2L2, EIF1AY, ZBTB18, ERBB4, ZNF496, SLC26A2, GIPR, DNAI7, ANAPC1, TYW2, APBB1, TRIM37
Column: 41392_2023_1511_MOESM2_ESM.xlsx-E6b_Regulatory_unit_top_genes-Unnamed_710
Caption: to various clusters using well-established sets of marker genes (Fig. 3c and Supplementary Data **1**)  Supplementary Data 1

Genes (45): STAM, STAT1, NOS2, IFI44, DONSON, PARP9, IFIT1, IFIT2, PARP14, SLFN5, AIRIM, PCIF1, SOX13, IL15RA, IFIT3, BIRC3, TAP1, LIG4, IDO1, SRCIN1, CX3CL1, FAM76A, CCDC97, NOD1, PYGO1, PRX, ZNF726, TACR1, BATF2, HERC5, MAK16, PML, TNFRSF10A, IKBKE, SENP7, TCIM, LOX, IFIT5, ZBP1, ADNP2, CAPN13, IRF1, TRIM31, APOL3, SIRAL1
Column: 41392_2023_1511_MOESM2_ESM.xlsx-E6b_Regulatory_unit_top_genes-Unnamed_711
Caption: to various clusters using well-established sets of marker genes (Fig. 3c and Supplementary Data **1**)  Supplementary Data 1

Genes (51): WAS, HLA-DQA2, CARD6, SH3BP1, CD207, CACNA2D3, SMAP2, HLA-DRA, IL16, JAML, CD1E, FCER1A, HLA-DPA1, CORO1A, HLA-DRB1, CALHM6, RNASET2, HLA-DQA1, ENTPD1, P2RY13, RGS10, SIGLEC10, CYBA, ABI3, CST3, HLA-A, TBXAS1, CKLF, TLR1, FNBP1, HLA-DQB1, HLA-DPB1, RHOG, FKBP5, EXOSC5, ARHGDIB, CYRIB, HCLS1, C1QC, CD1C, ACTB, CD74, MYO1F, DEF6, PRDX1, STK4, MS4A6A, ITSN1, LAP3, ITGB2, HLA-DQB2
Column: 41392_2023_1511_MOESM2_ESM.xlsx-E6b_Regulatory_unit_top_genes-Unnamed_712
Caption: to various clusters using well-established sets of marker genes (Fig. 3c and Supplementary Data **1**)  Supplementary Data 1

Genes (43): MTMR11, SOD3, ITIH5, PIK3CD, POMC, SCN3A, FGD5, TDRD9, ITGAX, EDNRA, PROCR, CPE, TRIM5, ZNF311, MYL9, LRRC75A, NAALADL1, BTNL8, NUPR1, TRHDE, SERPING1, IGF1, ANGEL1, FHL1, LPXN, HOXB6, HYCC1, TEX14, ULK2, DNAJC5B, CALD1, HOXB5, ADISSP, ZNF365, ERV3-1, ANO5, ACOT7, LFNG, TPSAB1, ZDHHC8, MR1, POFUT4, HOXB7
Column: 41392_2023_1511_MOESM2_ESM.xlsx-E6b_Regulatory_unit_top_genes-Unnamed_713
Caption: to various clusters using well-established sets of marker genes (Fig. 3c and Supplementary Data **1**)  Supplementary Data 1

Genes (46): SPIRE1, RND3, DROSHA, ACTR5, DAXX, PVALB, NCBP3, GLS, TUBD1, NKRF, HBEGF, H1-2, PPP1R15B, DR1, BPGM, ERV3-1, ZNF836, FRAT1, BAMBI, C5orf63, CITED4, SLC35G2, TNS4, PLEKHF1, TLL2, HSPD1, R3HDM2, LY6K, BRMS1L, SRRM3, FANCG, PHF8, DIP2B, PCDHGA10, RIPOR3, ZNF184, FST, SRSF1, EIF4E3, LAMA3, NRIP3, TRHDE, POLRMT, DSEL, BCAR3, NEK7
Column: 41392_2023_1511_MOESM2_ESM.xlsx-E6b_Regulatory_unit_top_genes-Unnamed_714
Caption: to various clusters using well-established sets of marker genes (Fig. 3c and Supplementary Data **1**)  Supplementary Data 1

Genes (36): BICC1, PFAS, FAF1, PENK, ZNF804A, OSBPL5, PI16, CA5A, ZNF662, SOX6, ZNF32, CPLANE2, SHISA4, PODNL1, CACNB4, KCNK6, SPTLC1, TDRD7, COPZ2, FGF7, TYW1, FAM177B, PPIL1, ABCA10, KCTD14, CBLL1, BORA, MAGEB10, PDPR, TCAIM, PODN, OXGR1, ZNF526, ZNF281, CHCHD7, RIMKLB
Column: 41392_2023_1511_MOESM2_ESM.xlsx-E6b_Regulatory_unit_top_genes-Unnamed_715
Caption: to various clusters using well-established sets of marker genes (Fig. 3c and Supplementary Data **1**)  Supplementary Data 1

Genes (39): MMRN1, WNK2, ICE2, DPH6, EPHB3, GABPA, FAM209B, PPIL1, PRDM16, ZNF785, R3HDM2, KCTD6, C4BPB, MSC, CLCA4, SKIL, CTSV, LYPD6, MVD, ABTB1, GAB3, SIT1, GSPT2, HNRNPDL, TAMM41, LRRK2, HYPK, SRMS, PAQR5, RNPC3, EXOC2, METAP1D, DCAKD, NSUN6, CHAF1A, ADHFE1, FAM53C, ADAD2, TMEM25
Column: 41392_2023_1511_MOESM2_ESM.xlsx-E6b_Regulatory_unit_top_genes-Unnamed_716
Caption: to various clusters using well-established sets of marker genes (Fig. 3c and Supplementary Data **1**)  Supplementary Data 1

Genes (44): ZMYM4, ATRX, FMNL3, CCDC122, FAM161B, RCAN1, SAP30, KCNA3, ATM, ZNF571, KIFBP, CCZ1B, TNFAIP6, RBM12B, FBXL2, KRABD2, TRPS1, ASCC3, EXO5, MAP4, LTN1, CCDC142, LMNTD1, NCDN, SF3B1, GDF15, CXCL2, RAB3B, BCLAF1, SYNE2, PRP4K, RANBP2, PKN2, RO60, CIMIP5, KIF2A, SMARCA5, SETX, SPOCK3, PHF3, CAPN7, ABCA13, ZBTB1, PRKDC
Column: 41392_2023_1511_MOESM2_ESM.xlsx-E6b_Regulatory_unit_top_genes-Unnamed_717
Caption: to various clusters using well-established sets of marker genes (Fig. 3c and Supplementary Data **1**)  Supplementary Data 1

Genes (40): GALNT17, CBR3, C4BPB, ZKSCAN8, SLC7A4, IL36RN, ARHGEF33, HSD17B8, SMIM10, MPI, RSRC1, NSMCE1, COL5A2, C16orf54, STAC, ANO10, FOXC1, NAA40, FAF1, SEPSECS, ZSCAN32, PAX1, ISG15, TTF1, KIAA0825, SERPINB7, PPP2R3B, IFITM10, SPAG8, GPC3, PRMT8, TSPAN11, GP9, ITPR2, MPPED2, DNAJC24, BPIFB2, FTCDNL1, ZNF891, ALDH16A1
Column: 41392_2023_1511_MOESM2_ESM.xlsx-E6b_Regulatory_unit_top_genes-Unnamed_718
Caption: to various clusters using well-established sets of marker genes (Fig. 3c and Supplementary Data **1**)  Supplementary Data 1

Genes (34): SPIN3, MARVELD2, HRH4, TSPYL4, ZNF14, ZNF169, ITK, NUAK2, GYS1, ZNF641, ZNF415, DCAKD, GRAMD2B, USF3, ZNF785, FGF9, PIWIL4, TMEM80, ERVW-1, UQCC4, SULF1, SHISA6, CDRT4, OPRL1, CMYA5, MARK1, SPTLC1, RAPSN, RBAK-RBAKDN, SLA2, GRID1, CDKN2AIP, C14orf39, PAOX
Column: 41392_2023_1511_MOESM2_ESM.xlsx-E6b_Regulatory_unit_top_genes-Unnamed_719
Caption: to various clusters using well-established sets of marker genes (Fig. 3c and Supplementary Data **1**)  Supplementary Data 1

Genes (43): CLMN, CIMAP1B, DNAH3, KLHL6, IQCN, DUSP18, CD3D, PKN1, CDHR3, CEP126, DNAH2, BASP1, CFAP157, ICA1L, ADCY9, FHAD1, ACAP1, SYTL3, CFAP43, DENND6B, CFAP65, LRRC34, AKNA, DNAAF1, TSPOAP1, RP1, DIXDC1, EFHC1, CFAP100, CCDC170, ZNF658, DNER, RASAL3, SPMIP6, PPOX, RFX2, CYB5D1, RFX3, DNAL1, SAXO2, NFATC2, P4HTM, CCDC78
Column: 41392_2023_1511_MOESM2_ESM.xlsx-E6b_Regulatory_unit_top_genes-Unnamed_720
Caption: to various clusters using well-established sets of marker genes (Fig. 3c and Supplementary Data **1**)  Supplementary Data 1

Paper: PMC10256976 (part 14 of 42)
